Paper: PMC13613925
Gene lists read by software from the paper's tables and supplementary files (Rummagene). Names were converted to human gene symbols, whatever the organism studied; row order is not kept.

Column: KONI_A_2736333_SM2768.docx-0-Cytokine
Genes (5): IL15 IL2 IL4 IL7 IL9
